Source: Rummagene, which extracts columns of genes from supplementary tables. Genes are given as human symbols even where the study used another organism, and not in the table's order.

Genes (615): SLC26A4, PHACTR2, SLIT3, DST, NCALD, PAMR1, FRMD5, RASSF2, MT-ND4L, GRK3, DCC, ZNF831, ELOVL2, DNMT1, COL12A1, IKZF3, ZBTB7C, RNF144A, CPEB4, CHST15, INPP4B, IGF2BP2, NLRC5, TBX15, SLC34A2, NEURL1B, PDGFC, RALGPS2, SLC27A6, SORBS1, LZTS1, TENM1, STEAP4, CDH4, INSR, KIF26B, PAX8, PRKCB, PPP2R5C, RGL1, KCNH6, PRKAR2B, PPM1H, ENAH, PPP1R15A, POU2AF1, ANPEP, GAB1, PTPRJ, AKNA, ID2, CPNE7, GRAP2, COL1A1, MCTP1, CBLB, MT-ND5, PITPNC1, IRAK3, PPP1R9A, POU2F2, KHDRBS2, SLC8A1, RHOH, NFIB, FRMD3, PLEK, CARD11, ABI3BP, NYAP2, SPTBN1, PXDN, BATF3, SPARCL1, RNF19A, AQP1, UNC5C, STXBP6, PDE1A, PICALM, GREM1, BANK1, FAM162B, GNAO1, DPP6, NRXN3, PYHIN1, NPNT, KYNU, ZMAT4, MT-ATP6, ROR1, NTM, DMXL2, ST6GALNAC5, IPCEF1, CSMD1, RGS18, CHRM3, ENPEP, STK10, NSD2, SFMBT2, TNFAIP8, THSD7B, LMO3, WNT5B, CD2, FCHO2, VCAN, PKHD1L1, DOCK8, TSPAN33, COL5A2, NAAA, UHRF2, CRISPLD2, LHFPL6, KIAA1217, GPC6, ACSL1, PRRX1, NPAS3, ECE1, HLA-DRA, IRF4, HMGA2, TBC1D4, CENPP, FYB1, CHST11, HEYL, RASA2, GLUL, LAMA2, EIF2AK3, RBM25, RBFOX1, PTPRB, IGFN1, RNF149, IGLL5, ZNF366, LIN7A, GJA4, VWF, DAPK1, SLCO1C1, TLR2, EFNB2, CHPT1, TG, DOCK3, ATOSA, LONRF2, CASK, TRMT9B, IDO2, LGALS2, DHFR, PDE4D, MARCHF1, SSR4, SEL1L3, PDK1, KAZN, CEP85L, GALNT18, CLEC9A, PCED1B, LAMA4, XCR1, SLA, GUCY1B1, COL6A2, ELN, CYRIB, SLCO2B1, DNASE1L3, TIMP1, NAV3, FBN1, IKZF1, NOD1, FRMD6, ANXA2, EYA4, SYNE2, THEMIS, RRBP1, CIITA, CDH11, FCRL5, CREB3L2, XBP1, SPECC1, ITK, BMP2K, HIPK2, SCML4, AKAP12, SVEP1, SLC16A10, PODXL, CFAP54, BAZ1B, SERINC5, TRIO, SLC38A1, TGFBI, HSH2D, TPM1, THSD4, CCSER1, TBC1D14, ZNF804B, ITSN1, FBXL7, TTN, RAI14, CCND3, AOPEP, CYGB, FHIP1A, MEF2C, GALNT14, PRKAG2, GBP1, KCTD8, GALNT7, TTYH2, ESRRG, CD96, DLG1, GRM8, FMNL2, ARAP2, COL4A3, NUDT4, CCDC200, SFTPB, ADGRL4, ETS1, ICAM1, KLF12, DCSTAMP, CD163, NFASC, APOBR, FSTL1, TMSB4X, DOCK2, MEIS2, TRERF1, MSR1, CLU, ABCA6, TVP23A, KCND3, NAMPT, CD36, PBX3, SYTL3, PRKG1, ADAM12, EDIL3, SAT1, CD247, STAT4, GABRB2, DERL3, ATP13A4, ARHGEF17, STK4, JCHAIN, CEP128, LINGO2, ATP8B4, STXBP5L, PRKCH, CTSB, ZFPM2, SLC6A1, TCF4, CYYR1, UBAP2, ENTREP1, MET, KCND2, INO80D, COL1A2, FLT3, COL3A1, SMCHD1, MT-CYB, SHANK2, CCDC80, PARM1, SHROOM4, MPPED2, DIP2C, NOTCH4, FGD4, OGT, PLVAP, COL16A1, MRC1, TFCP2L1, PBX1, CCN2, WDR72, SRGN, ROR2, PLA2R1, LRP1B, BDP1, EVL, TXNIP, GLIS1, COL11A1, PSD3, TFPI, PARD3B, PIP4K2A, BMP6, BHLHE40, CLEC2D, MBNL3, LDLR, BTNL9, HSP90AA1, ZEB2, KDR, TCERG1L, ITGA11, C1orf54, ADAMTS16, NHSL2, ABCA10, ROBO2, MERTK, SERPINE1, RTN1, TPD52, SEL1L, LPP, PCDH17, SFRP2, LYN, MCF2L, C7, TRPC4, PARP8, DHRS3, NBEAL2, CLMN, PDE4B, CDK14, MPEG1, ZEB1, SYNPO2, S100B, PALMD, SLC9A9, SPATS2, FBXW5, RAPGEF1, TBX2, STK17A, TP53INP1, DIAPH3, C1QA, LDB3, DLC1, ERN1, MT-ND1, ITGA6, NOTCH3, PAK3, CNTN6, TACC1, PTPN11, SLC24A4, AP3D1, RUNX2, CALD1, COL6A3, DOCK6, EPB41L3, TIMM23B, ST8SIA1, SEMA4D, RAMP3, STC1, EGFL7, TOX, RIMS2, CFH, SAMD3, COL5A1, SMYD3, MME, CPQ, LAMP3, IL7R, NALF1, ADAMTS12, CPM, CCDC126, CNTNAP3B, FGD5, MACROD2, NR6A1, SLC26A7, LENG8, KCNJ16, SPRY1, MED13, EHF, GADD45A, PPARGC1A, MT-ND2, MAP3K1, BNC2, ADAMTS6, SPARC, MECOM, DPP7, ABCA9, MAP2, COL23A1, TPO, CD74, IDO1, TENM3, LRMDA, MGST1, STPG2, IL1RAPL1, TRPC5, MYO5A, CAMK4, MDGA2, UPP1, SMAP2, C1QL4, TFPI2, TENM2, TRPC6, SPRED1, MT-ND3, PPP1R16B, ANO2, FRMD4A, PEAR1, SKAP1, EMP1, KCNK6, FYN, EGFLAM, ASB2, RNF130, TLR10, RBPMS2, TNFRSF19, NAV2, DENND5B, ADCY3, CEMIP, ACOXL, PDE5A, FHOD3, EDNRB, HSP90B1, TTC39C, DAPK2, RESF1, DNAH14, PLCG2, ETV6, CNOT6L, FBLN1, BICC1, ADGRA2, ARMCX3, POSTN, CCDC88C, GRB2, PIP5K1B, SP100, CARMIL1, VIM, F13A1, IKZF2, SOX5, COL6A1, PATJ, SEMA5A, FAM13C, COL5A3, FCGR2A, NOSTRIN, SLCO2A1, AFAP1L1, P2RY14, IRAG1, VAC14, SCN3A, PLSCR4, TBXAS1, ACTN1, MEF2A, TBC1D2, FBXW7, FKBP5, MKI67, LINGO1, SPOCK1, TFEC, NR4A1, PRR16, DTHD1, SHANK3, MTSS1, NCOA3, AP2A2, FAM50A, ITGA9, CSPG4, FHL5, MGP, RBM47, CCBE1, GLCCI1, FCHSD2, NUAK1, GEM, CDC42SE2, DDX46, SAMD12, PLA2G4C, FRAS1, TXNDC11, BTLA, LDLRAD4, TENT5C, BLK, ITGAL, MELK, SEMA6D, DIPK2B, RAB30, MROH1, FGF7, HMCN1, WARS2, THBS1, THBS2, RYR2, ANK2, SUGCT, TC2N, SLFN12L, BCL2, FNDC3A, EVI2B, PTPRG, SLC26A3, MZB1, GNAQ, PDZRN4, KCNJ8, RAB7B, TIMP3, SLIT2, S1PR3, ABR, RBPJ, ARHGAP18, FAP, IL1R1, RAB31, GNG7, MT-ATP8, SLC20A2, LYST, ITPR2, KCNA5, ACTB, CDH6, ANTXR1, MGAT4C, TSHR, KCNQ5, THSD7A, ITGA4, MS4A6A, SOX6, CCR7, NPC2, FLT1, RABGAP1L, ST6GALNAC3, ELMO1, RUBCNL, SND1, PDZD2, RIPOR2, BCL11B, ISM1, ARHGAP26, LAMA3, ATG7, NDUFAF6, PSG4
Column: MOL2-9999-0-s001.xlsx-Supplemental_table_5-Supplemental_Table_5_Cell_type_markers_at_low_resolution

Genes (894): NOTCH3, EPAS1, ECE1, APOBR, FHL1, SHANK3, FYN, SH3KBP1, HCK, IYD, UPP1, NPAS3, LUM, DAAM2, KCND3, NLRC5, RNF144A, PLXDC1, JAG1, CNOT6L, NCAM1, SLFN12L, CHPT1, CSGALNACT1, HLA-DRB1, AKNA, PPARGC1A, UHRF2, STK17A, ST6GALNAC3, FLT3, PTPRJ, UBE2E2, RAMP3, PICALM, STPG2, PREX2, RIMS2, ERG, TENM1, ERBB4, ST6GALNAC5, GLUL, PARM1, NEGR1, MAML3, CCN1, SLC24A4, SULF2, PIEZO2, LENG8, UST, RORA, MZB1, RUBCNL, PLPP1, CBFA2T3, SND1, TBXAS1, HSPG2, TNFAIP8, PRKAR2B, MARCHF1, KCNJ16, COL6A3, VCAN, WNT5B, ATP8B4, NOTCH4, NEDD9, SKAP1, HIF1A, NPC2, DPYSL3, CHST15, CTSB, TRMT9B, AOPEP, MCTP1, TPM1, FMN1, ARFGAP1, SLA, MROH1, STXBP6, TRERF1, ADAMTSL1, EBF2, IKZF3, TTN, ELK3, DOCK10, SFTPB, GRIP1, PRKCB, MT-CO1, ESRRG, FSTL1, GLIS3, ACSL1, ST3GAL5, TBX2, RBM25, LZTS1, SFMBT2, MAGI1, CPQ, CEP128, PLCB1, ADCY3, C7, ADGRF5, HMCN1, CCDC200, ST18, RAI14, PDE3A, SH3RF3, AOAH, SLC26A3, OSBPL10, TTC39C, CNTN4, FGF7, COL5A3, RAB30, GRK3, HLA-DRA, PLA2G4C, BMP2K, HMGA2, CCSER1, PTPRC, SLC26A7, MTSS1, PDE3B, SIPA1L3, COL23A1, FCHSD2, CIITA, PAG1, UACA, CDC42SE2, C1QTNF1, CD247, CCR7, MERTK, CALD1, SHTN1, ITGA11, CREB3L2, MEIS2, DIPK2B, PATJ, TBC1D14, IKZF2, NHSL2, GPC6, USP53, KAZN, VMP1, MDGA2, BDP1, SYNE1, ITGAX, CADM1, CSMD1, SVEP1, TRIO, THSD7B, TPRG1, CLEC2D, CARMIL1, MEI1, IFI16, FN1, EVL, FCGR2A, DOCK8, LAMA2, ITK, RAB7B, MT-ND5, NPNT, GREM1, STK10, MS4A6A, SH3RF1, INO80D, ENAH, MEF2C, NCKAP1L, TP53INP1, RGL1, ACTB, FGD5, FRMD4A, F13A1, AHCYL2, ENOX1, SRGN, SOX6, FUT8, PDGFRB, COL8A1, FAM135A, ARHGAP6, ANK3, SLC38A1, GRAP2, CEMIP, ANO1, RABGAP1L, TENM3, AFF3, LINGO1, MCOLN2, ANO2, ENG, ARMCX3, SSR4, ITSN1, LYZ, RESF1, STC1, RNF130, PYHIN1, IDO1, PKHD1L1, KLF12, NOX4, IGFBP7, MYO5A, ARHGAP18, NALF1, GJA4, TBC1D4, ZEB2, XCR1, INSR, EPB41L2, VIM, PRRC2C, LRRK1, DAPK1, TCF7L1, SPATS2, HLA-DQB1, NIBAN1, KCNMA1, PCED1B, FBN1, THY1, MACROD2, MAP3K1, CD80, SPARC, FGL2, ERN1, ACTN1, COL1A1, SETBP1, DHRS3, CFAP54, COL1A2, TIMP3, LIMCH1, BAZ1B, SEL1L3, LRRK2, DIAPH3, LPAR1, DOCK4, RAB31, EFNB2, MT-CO3, CENPP, LCP1, INPP4B, PITPNC1, ITGA1, SPARCL1, NR3C2, PEAR1, STARD13, MT-ND6, NEURL1B, MT-ATP6, SPTBN1, COL4A3, BATF3, DPP7, TMSB4X, ABCC9, WWTR1, PHLDB2, AP2A2, IL1R1, PALLD, PDE1C, TRPC5, SAT1, RGS5, RASGRP3, PID1, GPRIN3, CDH13, ABR, RND3, PLK2, PLEKHG1, CLEC9A, ABCA10, AUTS2, LAMA3, LPP, MEF2A, CBLB, CDH4, DAPP1, COL16A1, MKI67, SHANK2, STK4, GALNT18, TNFRSF19, CD38, DLG1, ABLIM1, DNAH14, TFCP2L1, PPP1R9A, TGFBI, SCML4, MELK, RCAN2, FBXW5, IGFBP5, KCNJ8, UNC5C, MYO1B, SMCHD1, ZNF831, ITPR1, COL25A1, CSF2RA, ISM1, HLA-DPB1, NCOA3, IKZF1, FNDC3A, LIN7A, KALRN, PLA2R1, NFKBIA, SLC20A2, ATOSA, SLC25A25, FOXN3, IL7R, SPECC1, EDNRB, FBXO32, TBX15, CEP85L, PTPRM, PTPRB, RASGEF1B, RAPGEF5, CCDC85A, GAB1, TSHZ2, ARHGAP26, DCSTAMP, VOPP1, ABCA1, PKP4, ITPR2, VAC14, LAMA4, MBNL3, CELF2, TXNDC11, GALNT7, GABRB2, PODXL, CD74, DOCK5, DOCK6, EPB41L3, ZBTB7C, CLNK, A2M, CPM, BANK1, DLG2, MBNL1, LSAMP, RNF152, SULF1, ICAM1, ELOVL2, CRISPLD2, IRF8, FHOD3, WWOX, FBLN1, RERG, OGT, NCALD, LYST, ELN, DNMT1, PAMR1, DEPTOR, TRPC6, MT-ND2, ADAMTS12, SLC38A11, PBX3, GNAO1, DYSF, PDGFD, FILIP1, GRM8, PRICKLE1, CLMN, DYNC1I1, PLSCR4, RRBP1, CENPF, GUCY1B1, GNAQ, LRP1B, SEL1L, SLC30A10, COL18A1, HERPUD1, CFH, ATP8A1, ADGRA2, RUNX2, PDE4B, EBF1, CASK, IRF4, FBXL7, PLVAP, DTHD1, CCN2, TCF25, STXBP5L, EIF2AK3, MGP, ABCA9, RNF19A, TLR2, SLC8A1, CACNB2, TTYH2, HDAC9, ANXA2, HLA-DPA1, AQP1, SLC22A23, CDK14, PRR16, SVIL, TVP23A, GADD45A, KLHL6, IGF2BP2, FAM13C, EMCN, ENTREP1, NBEAL2, ANKRD44, SLIT2, THSD7A, NTM, SAMD12, TBC1D2, CCDC126, PDGFC, XBP1, KCTD8, TNS3, DOK6, DOCK2, P2RY14, UBC, TMTC1, DCC, FHL5, DPP6, PCDH17, LYN, FRMD3, SORBS1, NDUFAF6, PIP5K1B, TPM4, SLC39A14, PRKAG2, COLEC12, WARS1, LRMDA, SDK1, ANTXR1, NAV3, CCND3, DERL3, PRRX1, MARCHF3, S1PR3, NOD1, DTNA, COL3A1, APBB2, CARD11, SMAP2, CD226, PRKG1, EPHA3, PAX8, SLC6A1, IRAG1, PTPRG, PDLIM5, LDLRAD3, MAP2, SPRED1, NR6A1, TIMP1, DRAM1, SEMA6D, PPP2R5C, MME, PARD3B, RIPOR2, MGST1, PPP1R16B, CCDC88C, VCL, TSHR, CCBE1, EDIL3, COL5A1, NRP1, BNC2, CNTN6, SEMA4D, RBFOX1, SCN3A, RHOH, POU2F2, FRAS1, CSPG4, AP3D1, MAP1B, SLIT3, BCL6, CHST11, TNC, SLCO2B1, TSPAN33, FAM162B, ELMO1, CD163, NEBL, BTNL9, ARHGAP15, RASGRF2, QKI, PDZRN3, ITGAL, CD96, SYNE2, ZBTB16, DGKB, CLU, BICC1, DPYD, MT2A, BHLHE40, CYRIB, ARAP2, RASSF2, POU2AF1, MED13, ITGA9, C1orf54, FRMD6, PRKCH, SPRY1, CHRM3, ADGRL4, EGFR, TOX, TXNIP, PSG4, CNTNAP3B, KCND2, RYR2, LINGO2, FCRL5, FRMD5, PLCE1, SYTL3, USP54, CCDC102B, CD2, PDZD2, MPEG1, MAST4, COL6A1, KIF26B, PLPP3, CYYR1, LAMP3, KYNU, ANK2, DDX46, RBM47, KCNT2, CALCRL, ITGA4, HSH2D, PPM1H, COL6A2, FGD4, HECW2, LDB2, SLC27A6, ADAM19, ATP13A4, TG, CD36, GALNT14, HLA-DQA1, PLCG2, TACC1, S100B, MT-CO2, ATG7, ABLIM2, PDZRN4, POSTN, MT-ND1, ADAMTS9, BMP6, TCERG1L, PBX1, NSD2, TIMM23B, EDNRA, EPS8, SP100, FHIP1A, ENPEP, NFASC, MT-ATP8, STAT4, SPOCK1, CDH6, NAAA, PSD3, DST, ZNF804B, ZNF521, FAP, RGCC, ST6GAL1, HSP90B1, GEM, CACNA1C, ROBO2, CD83, PCSK2, UGCG, KDR, TC2N, KIAA1217, GRB2, KCNN3, LDB3, HSP90AA1, GBP1, FRMD4B, FAM50A, ACOXL, PHACTR2, AEBP1, AFAP1L1, TCF4, RAPGEF1, PDK1, BCL2, ABI3BP, RBPMS, RTN1, SYNPO2, DGKI, MT-ND4, RGS18, ADAMTS16, SHROOM4, TENT5C, PDE5A, MRC1, COL4A1, ZNF366, ELL2, MT-ND3, NUDT4, RBPJ, ARHGEF17, BCL11B, SLCO5A1, GLIS1, SLC9A9, PARP8, EGFLAM, EHF, DENND2A, SAMD3, THEMIS, VWF, CPNE7, ABCA6, LDLRAD4, ANKS1B, MAGI2, SLCO2A1, GNG7, COTL1, RAPGEF4, UBAP2, SEMA5A, ASB2, CACNA2D1, SFRP2, WDFY4, SLC26A4, FMNL2, DAPK2, DCLK1, PALMD, FOXP2, ETS1, SMYD3, STK17B, IPCEF1, HIPK2, PIP4K2A, FLT1, RNF213, IGFN1, RASA2, SASH1, MAN1A1, IL1RAPL1, MEOX2, CCDC88A, MPPED2, NAV2, FKBP5, KCNQ5, DLC1, NYAP2, FOS, LDLR, ITGBL1, SUGCT, IGLL5, EGFL7, MGAT4C, ID2, DOCK9, NOSTRIN, NUAK1, PRICKLE2, JCHAIN, ST8SIA1, PPP1R15A, CDH11, MT-ND4L, PECAM1, COL4A2, GUCY1A2, CCDC80, MSR1, CAMK4, IRAK3, FYB1, COL5A2, TFEC, LONRF2, C1QA, NAMPT, LMO3, ADAMTS6, THSD4, PDE4D, P2RY8, SLC1A3, KCNE4, DIP2C, PAK3, ITGA6, CPEB4, PXDN, NFIB, KHDRBS2, DOCK3, SLC34A2, PLEK, IQGAP2, SOX5, DNASE1L3, MCAM, CLEC7A, STEAP4, BTLA, DMXL2, KCNK6, RUNX1, LGALS2, TENM2, COL19A1, GLCCI1, ADAM12, SLC16A10, NRXN3, PDE10A, SERPINE1, SLC25A29, TLR10, DENND5B, DHFR, MET, FBXW7, PLXDC2, RALGPS2, TBC1D9, AKAP12, GUCY1A1, WDR72, NR4A1, DCN, PTPN1, HEYL, ANO4, BLK, GMDS, ZEB1, EYA4, RNF149, HLA-DRB5, FCHO2, MAGI3, MT-CYB, NR2F2, RHOJ, SLCO1C1, ROR1, COL12A1, EMP1, IDO2, SLAMF7, SORBS2, TPD52, GJC1, THBS1, ROR2, THBS2, CYGB, MCF2L, ZFPM2, COL11A1, GFOD1, ANPEP, NCKAP5, TRPC4, MECOM, TFPI, FGD2, TPO, PDE1A, LHFPL6, ZMAT4, LAMB1, GRB10, ETV6
Column: MOL2-9999-0-s001.xlsx-Supplemental_table_5-Unnamed_7

Paper: PMC13459077
